Paper: PMC9459137
Gene lists read by software from the paper's tables and supplementary files (Rummagene). Names were converted to human gene symbols, whatever the organism studied; row order is not kept.

Column: DataSheet_1.docx-0-Antibody
Caption: expressed reduced levels of BAFFR on the surface of his circulating B cells ( **Figure S1**)  Click here for additional data file
Genes (15): CCR6 CD14 CD19 CD24 CD27 CD38 CD4 CD8A CR2 CXCR3 CXCR5 FOXP3 ICOS PTPRC TNFRSF13C
